Paper: PMC9740069
Gene lists read by software from the paper's tables and supplementary files (Rummagene). Names were converted to human gene symbols, whatever the organism studied; row order is not kept.

Column: molecules-27-08301.nxml--Gene_Symbol
Caption: in correlation with their involvement in cancer-related pathways and biological processes (Table 3 and **Table 4**)  Protumorigenic (in red) and antitumorigenic roles (in green) of JTB-related proteinsUP in UPHSPD1HSP90AA1HSPA1ARANRPL6PPIA/CYPAENO2TUBA4ATUBB2ARPS14PRKCSHIFITM2LAMP2TPM3SLC25A5D in UPTPI1FASNCALM1ACTN4TPD52L2SOD1ENO1YWHAQPRDX1IQGAP2UP in DHSPE1PGK1PSME1GAPDH1PRDX2TMSB10TUBA1ATUBBACTC1PARK7D in DCTNNB1ACTG1HSPB1HSPA8ANXA2ISG15MKI67RPS5
Genes (43): ACTC1, ACTG1, ACTN4, AHSG, ANXA2, CALM1, CAND1, CREBZF, CTNNB1, EEF1A1, ENO1, ENO2, FASN, HSP90AA1, HSPA1A, HSPA8, HSPB1, HSPD1, IFITM2, IQGAP2, ISG15, LAMP2, MKI67, PDIA4, PGK1, PRDX1, PRDX2, PRKCSH, RAN, ROS1, RPL6, RPS14, RPS5, SOD1, TMSB10, TPD52L2, TPI1, TPM3, TUBA1A, TUBA4A, TUBB, TUBB2A, USP9X

Column: molecules-27-08301.nxml--Unnamed_0
Genes (41): ACTC1, ACTG1, ACTN4, ANXA2, CALM1, CTNNB1, ENO1, ENO2, FASN, HSP90AA1, HSPA1A, HSPA8, HSPB1, HSPD1, HSPE1, IFITM2, IQGAP2, ISG15, LAMP2, MKI67, PARK7, PGK1, PRDX1, PRDX2, PRKCSH, PSME1, RAN, RPL6, RPS14, RPS5, SLC25A5, SOD1, TMSB10, TPD52L2, TPI1, TPM3, TUBA1A, TUBA4A, TUBB, TUBB2A, YWHAQ
